Paper: PMC11668128
Gene lists read by software from the paper's tables and supplementary files (Rummagene). Names were converted to human gene symbols, whatever the organism studied; row order is not kept.

Column: br-22-02-01908.nxml-Table_I-Gene
Genes (12): IGSF1 IYD NKX2-5 LHX4 GLIS3 TSHR TPO KAT6B SLC5A5 TRHR DUOX2 TG

Column: Supplementary_Data.pdf-0-Gene
Genes (30): SLC26A4 SECISBP2 SH2B3 IGSF1 TSHB TPO GLI3 PHTF1 TRHR NEFM POU1F1 TG EZH2 BCHE KAT6B TSHR DUOX2 SERPINA7 NKX2-5 SLC5A5 FOXE1 GLIS3 LHX4 NEFL DUOXA2 PAX8 NSD1 NKX2-1 IYD UBR1

Column: Supplementary_Data.pdf-2-Unnamed_9
Genes (5): DUOX2 XK TPO KAT6B TG

Column: Supplementary_Data.pdf-3-DUOX2
Genes (9): TPO IYD GLIS3 KAT6B DUOX2 TG TSHR NKX2-5 LHX4
